Paper: PMC12167932 (part 4 of 6)
Source: Rummagene, which extracts columns of genes from supplementary tables. Genes are given as human symbols even where the study used another organism, and not in the table's order.

Column: can-24-3023_supplementary_table_6_suppst6.xlsx-S6J-Ensembl
Genes (639): GPR171, PREX1, TAMALIN, MICAL1, TM4SF18, S100A8, SSR4, ZNF706, FGFR1OP2, MRPL3, ICAM3, PDRG1, IQGAP1, AP1S1, LYPLA2, ENTPD1, SPN, WSB1, DEF6, COMT, HLA-A, VIM, STAT4, CD5, POLR3GL, RAPGEF1, SEC61G, HCST, BLM, GPX4, NDUFB4, WDR76, SKAP1, DYNLRB1, CHST7, PER1, BIN2, FNBP1, GNAI2, ITGB7, ATP5F1C, LYST, STK17A, HERC5, CXCL12, TESC, NKTR, CD74, NFKBIA, RSBN1L, TMEM54, NIBAN1, GIMAP1, GPSM3, GNG11, MSN, IFI27L1, TNFRSF25, ERAP2, GNG10, IREB2, IFITM1, SSU72, LAX1, EED, H1-4, FKBP4, ADCY7, NECAB3, ARHGAP30, FYN, PSME1, ARHGAP25, NFATC1, DSE, STMP1, PDE4A, AIF1, KLF2, PDLIM2, CD53, ABI3, FYB1, TAP1, VSIR, CAMK1, TXN, RASGRP1, ARAP2, PYHIN1, GGCT, FCER1G, LYN, ARID5A, CTSS, H3C4, GSTO1, CCDC82, CXCR4, NKG7, UBASH3B, BCL2A1, GNG2, ELF1, CD38, RAB8B, NDUFA1, H3-3A, RASAL3, RCSD1, RBM26, TFF1, HLA-DRB1, CRTC3, ERI3, BCL2, FNBP1L, PGR, PRKCB, UFC1, SERINC2, SLC16A3, MDFIC, IKBIP, IFI44L, RBIS, TIMP1, APOBEC3D, MARCKSL1, PTPN22, TRPV2, MRPS26, ARL4C, CCDC85B, CHCHD2, GLO1, PERP, CYTIP, CENPK, PSME2, WAS, HLA-F, FBLN7, LAT, GRAMD1B, ZGRF1, SRGN, PRKCH, CSRNP1, ITK, ARHGEF1, PIP4K2A, JUP, SYNE4, A2M, RAB27A, PAIP1, TPD52L1, GIMAP7, NDUFB2, CXCR3, PRF1, H2AX, LAMTOR2, MYO1G, IFNAR2, ATP6V0B, TMEM147, CCL5, PLAC8, IGFBP6, GZMB, PGRMC1, CD7, RAB33A, DOK2, AURKAIP1, ENDOG, CTSW, LCP2, STC2, STAT5A, SELENOW, SLC2A3, S100A11, RBPJ, RAB2A, ICOS, SELL, EPSTI1, SACS, ITGA4, RNF187, NME1, H2AC16, KMT2E, MRPL37, PRDM1, TNFSF13B, FKBP5, IGFBP7, CLEC2D, DAPP1, PSMB3, SDHC, HLA-DQB1, FAM3B, ARHGAP15, GMFG, SAMD9L, GLS, GYPC, IL32, KDM6B, BRCA1, MT1M, SPDEF, HLA-DPB1, CCDC88A, PSMB8, SUSD3, LRR1, FLI1, ANXA6, RELB, CCL2, REL, CTNNBIP1, OTULINL, PTK2B, MATK, TRAF3, LIME1, DENND1C, IL2RA, PRXL2A, ANKHD1, MKI67, CD44, ARHGAP9, PFAS, EVI2B, SAMSN1, ENAH, NUP160, HAVCR2, ZFP36L2, NCR3, TOMM20, GBP4, CD69, SHFL, DUT, LAMTOR5, HMGB1, TANK, EMP3, COTL1, TNFRSF18, TRIM22, MICB, IDH1, TNFSF14, TLN1, SYNJ2, IK, PPP1R18, JUND, TPRG1L, EVL, DOCK2, RAP1B, IRS2, BTN3A2, DPM3, TNFSF12, PPP1R15A, N4BP2, EMB, IKZF1, APOBEC3G, FGD3, TNFRSF1B, STING1, SEMA4D, PEBP1, GZMM, FMNL1, FES, AKNA, MBP, DPYSL2, NCKAP1L, PRPF38B, MBNL1, CD2, FAS, WIPF1, PODXL2, HLA-C, PHGDH, SAMD3, SPINT2, CIRBP, CFD, ZDBF2, MYO1F, LPXN, LTAP1, IFI27L2, GIMAP4, CASP1, ARHGAP4, CSTB, PDZK1, MNDA, ARL6IP6, ISG20, SMAP2, PSMB9, CDCA7, SAMHD1, PMAIP1, TOX, CAMTA1, CTXN1, SNRPE, ICAM2, ARGLU1, CYC1, PTGER4, ARF6, IL21R, ITGAL, LCK, NFKB1, JAK1, RGCC, MIER1, ANKRD10, DDX39A, GPR65, CD247, TOX2, BIN1, CD3G, TNFAIP8, GLCCI1, ELK3, PDE4D, LAIR2, PAG1, MLF1, CASP4, SYTL3, TGFBR2, ADGRE5, PCM1, CD27, LAT2, HLA-B, AKAP13, PRDX6, BZW2, BCAP31, CELF2, LST1, CARD8, TSC22D3, HOMER3, TATDN1, VPS13C, TNFRSF9, TCEA3, IFI16, TRAF3IP3, DIAPH1, PTPRN2, TAPBP, CHST2, ARHGAP26, DNAJC9, IFITM2, TNFRSF14, CDV3, XAF1, ITSN2, DCN, TUBA4A, H1-5, JOSD1, RPLP1, CTLA4, DLGAP4, TSPAN6, CORO1A, CNTRL, RAB25, SPTAN1, STX11, NSUN2, IL2RG, TYROBP, CARD16, ITGB2, FAM107B, HSD17B11, GLRX, ATP5MF, NDUFAF6, MFNG, INPP5D, XCL1, HLA-DRA, SRP9, ARHGDIB, SF3B6, LYL1, MAP4K1, GNLY, MX2, SESN1, CDC42SE2, CHD1, ANKRD44, CLEC2B, NCOR1, ENSA, APBB1IP, EFHD2, ARPC1A, CRTAM, PGGHG, PEX19, TGFB1, PTPN7, ANKRD36C, BATF, SEPTIN1, PSTPIP1, CCT5, RASSF4, PIK3CG, JAM2, CD6, HMGB2, APOBEC3C, ZAP70, ISOC2, MAPK13, CLSTN2, CCL4, RAC2, KLC1, SOCS1, CCL3, MIDEAS, CD37, APOBEC3H, GPI, RAD51D, MRPS21, LGALS9, STK17B, ETS1, KLF13, GNA15, SNX20, CDKN2A, GRK2, PIM1, NFKB2, CETN2, KCNAB2, RESF1, SASH3, PLAT, LAGE3, MRPL55, POLR2I, CST7, GZMA, LAPTM5, DVL1, IL12RB1, LMNB1, IL10RA, IL7R, GBP5, DDB2, ATP6AP1, IFI35, BTG1, SP140, HLA-DQA1, C11orf96, NFKBID, APOL6, MORN2, AHNAK, TIGIT, S100A4, PTPRC, CD48, STAT5B, SNX10, LY75, SERPINB1, WDR54, ACAP1, DSTN, UQCRB, TMEM243, LAPTM4B, ECHS1, LCP1, BIRC3, PLCL2, MTX1, SRSF7, RNGTT, SLPI, RGS2, LSP1, TSEN34, CMTM7, CEMIP2, NDUFC1, C1orf122, CD79B, S1PR4, CCND2, KLRK1, CCT3, DPY30, FERMT3, GLIPR2, C1orf162, CGAS, CAPS, SOCS3, NR4A3, PARVG, EIF3I, ZEB2, SELPLG, MYH9, SLA, ZNF331, MRPS17, ECH1, ACSL4, ZEB1, ILK, HEBP2, SP100, RGS1, CD3E, NDUFS6, CD96, CD83, PLEKHA2, ALOX5AP, RUNX3, ARHGEF3, TOMM6, HLA-DPA1, PARP14, TSPO, TACC1, CCT6A, RHOG, G6PD, NR3C1, TNIP1, CLDND1, PLEK, XCL2, ATOX1, B2M, TNFAIP3, GFRA1, SYNE1, GLIPR1, STK4, LAG3, ARF1, LTB, EHBP1L1, RTL8A, GRAP2, HNRNPDL, PRDX1, CCDC170, NDUFS5, SLC1A6, CDK6, KNL1, SCUBE2, TFG, SH2D1A, TAGAP, DOCK8, IL2RB, RSRP1, ESR1, HLA-E, DOCK10, TBC1D10C, FUT8, CYLD, RPL22L1, NFATC2, CXCL13, TRA2B, C18orf32, IFIT3, LAD1, RIPOR2, SPOCK2, UQCRH, IRF1, SCP2, TNF, CCNL1, ERAP1, STIM2, ACP5, CYFIP2, KLRC1, RORA, SH2D2A, IL27RA, NAP1L1, SH3KBP1, CD3D, LIMD2, CCDC80, HCLS1

Column: can-24-3023_supplementary_table_6_suppst6.xlsx-S6J-HGNC; can-24-3023_supplementary_table_6_suppst6.xlsx-S6J-HGNC_Unique
Genes (640): EMP3, TESC, SEC61G, ATP5F1C, MYO1F, SCUBE2, CTLA4, EIF3I, TOX, PRPF38B, CLEC2D, IL21R, SELPLG, BTN3A2, CRTC3, HLA-F, IL10RA, CD7, CTXN1, PCM1, PREX1, CIRBP, ENSA, SELL, EVI2B, SPINT2, FUT8, RSBN1L, SKAP1, KLRC1, TPRG1L, ZNF706, GRK2, ALOX5AP, C11orf96, FES, CTNNBIP1, ARHGAP9, SELENOW, NKTR, RASSF4, PIP4K2A, FNBP1L, ZEB1, TCEA3, SLC2A3, CCDC85B, MSN, CXCR3, ECH1, RAP1B, CD27, TFG, ITGAL, IDH1, CAMK1, MKI67, JAK1, PRDX1, CMTM7, CEMIP2, PARVG, TNFRSF9, GIMAP7, SDHC, MICB, RAD51D, RAPGEF1, HCLS1, VPS13C, RPL22L1, GLIPR2, GLCCI1, LY75, SP140, CCL4, CYTIP, ZAP70, IFI27L2, LST1, POLR2I, LAMTOR5, SESN1, ERAP2, TNFSF14, MBNL1, IGFBP6, CTSW, ZEB2, STK17A, CARD16, SNX10, HLA-B, DOCK8, TRAF3, PIK3CG, VIM, SACS, ACSL4, PLEKHA2, CELF2, CYC1, IFITM2, CD6, H1-4, VSIR, MLF1, LIME1, IL2RB, TGFBR2, LYST, ARHGAP30, TGFB1, BCL2, DDB2, CORO1A, RASAL3, SPTAN1, PGRMC1, ELK3, KLC1, RBPJ, PFAS, RASGRP1, CCND2, EPSTI1, EVL, DPY30, KDM6B, FBLN7, CXCR4, GPSM3, SYTL3, DEF6, COMT, ICAM3, PHGDH, RAC2, MATK, SCP2, H2AX, APOBEC3C, BIRC3, BLM, CD69, CXCL13, ANKRD36C, BIN1, SLC1A6, CCL2, RORA, ATOX1, ABI3, GRAMD1B, EFHD2, LYPLA2, S100A8, LAT2, ARHGAP4, TRPV2, H2AC16, DVL1, TPD52L1, SLC16A3, JAM2, ARHGDIB, H3C4, HLA-A, KLF13, GBP4, BCAP31, CD53, WDR54, CD3E, LRR1, LAX1, ARL6IP6, CFD, CRTAM, ARGLU1, SH3KBP1, MRPL37, ZFP36L2, GNLY, GNAI2, ILK, SRP9, SH2D2A, BTG1, NDUFC1, ARAP2, HLA-DRB1, RAB25, STAT4, GFRA1, HAVCR2, APOBEC3H, CD3D, PDE4D, NDUFS6, LGALS9, KLRK1, PEBP1, PGR, STC2, LIMD2, SPN, FNBP1, TXN, NDUFB2, MORN2, SLA, ZDBF2, NFKBID, SHFL, CLDND1, JOSD1, MDFIC, RTL8A, TNF, ENDOG, DCN, SLPI, RHOG, CCL5, ITK, PDE4A, SUSD3, FERMT3, HOMER3, AURKAIP1, HLA-DRA, RAB27A, TNFRSF25, IL2RA, FLI1, ANKRD10, CLEC2B, MRPS17, ARF1, NFKB1, CCNL1, ANKRD44, GSTO1, RELB, STAT5A, STAT5B, PERP, NCOR2, CST7, ARPC1A, TRAF3IP3, CHD1, IL27RA, CD247, TOX2, SYNE4, IKBIP, CTSS, PAG1, GZMM, LAPTM5, AKNA, SOCS3, GNG2, PAIP1, ISOC2, CSRNP1, PTPN7, CDK6, IRF1, LPXN, PTPRN2, CD83, STING1, CCDC170, RGCC, GPR65, KNL1, CAMTA1, DPM3, SF3B6, MBP, RPLP1, TNFRSF1B, LYL1, FCER1G, STIM2, SMAP2, ZNF331, HLA-E, UBASH3B, TNIP1, FYN, SEMA4D, CAPS, DOCK2, G6PD, GMFG, ITGB2, RNF187, HERC5, SAMSN1, WIPF1, PIM1, LAPTM4B, CHST7, CASP1, TYROBP, CHCHD2, LSP1, ANXA6, CSTB, FGD3, ENTPD1, REL, NFATC2, CD38, OTULINL, TRA2B, AP1S1, A2M, HLA-DPB1, MNDA, LAMTOR2, PEX19, N4BP2, TNFAIP8, KMT2E, XAF1, MT1M, UQCRB, SNRPE, TNFAIP3, EHBP1L1, ARHGAP15, CCDC88A, GYPC, MRPS21, NR3C1, ZGRF1, ACP5, FKBP5, NFKB2, IL32, DNAJC9, CD96, PTK2B, ESR1, HCST, PRKCB, SSU72, PDRG1, IFITM1, DUT, S100A4, LTAP1, RCSD1, MTX1, CNTRL, B2M, ELF1, C1orf162, AHNAK, WSB1, ATP6AP1, CDCA7, MYH9, IGFBP7, RGS2, HEBP2, MFNG, CYFIP2, ARHGAP25, CDC42SE2, PDZK1, SYNJ2, IK, CASP4, WDR76, ARHGAP26, PYHIN1, APOBEC3G, PRF1, NECAB3, PTGER4, JUND, ICOS, SERPINB1, S100A11, PPP1R18, TNFRSF14, SPDEF, ARL4C, DPYSL2, MRPL55, ATP6V0B, STK4, PMAIP1, POLR3GL, BIN2, TIMP1, IQGAP1, GPR171, TAGAP, DIAPH1, GZMA, LTB, FYB1, JUP, TRIM22, SP100, IFNAR2, PSME2, TNFRSF18, TLN1, CCDC82, HMGB1, FAM3B, TSPO, MAP4K1, NME1, KCNAB2, NR4A3, TOMM6, GZMB, PGGHG, TAMALIN, CHST2, PARP14, HLA-C, ECHS1, NKG7, ADGRE5, GIMAP4, TSEN34, CD79B, PRDM1, IL7R, RUNX3, DLGAP4, SAMD3, BZW2, COTL1, MAPK13, APOL6, INPP5D, AIF1, SAMHD1, CCDC80, ATP5MF, HLA-DQA1, ISG20, EMB, PLEK, GGCT, PODXL2, RSRP1, EED, SERINC2, CD5, IFI35, GRAP2, MRPL3, SAMD9L, ITGB7, ITSN2, SNX20, CD2, ENAH, GLS, BCL2A1, MICAL1, CD74, IFI27L1, GNG11, GNG10, ICAM2, TM4SF18, PTPRC, TIGIT, IRS2, TNFSF13B, NIBAN1, PRDX6, PLAT, ERAP1, TFF1, HNRNPDL, PRKCH, WAS, ADCY7, STX11, KLF2, GIMAP1, NDUFAF6, TSPAN6, CCL3, DENND1C, APBB1IP, GPX4, TOMM20, DAPP1, ACAP1, BATF, CYLD, PDLIM2, RIPOR2, FAS, RAB8B, PLAC8, C1orf122, RESF1, IFI16, GLRX, PPP1R15A, UQCRH, DSTN, APOBEC3D, RGS1, DDX39A, DOK2, IL12RB1, NCR3, PSTPIP1, CDKN2A, PER1, ARHGEF3, SOCS1, TMEM54, LAD1, PSMB9, AKAP13, NCKAP1L, CCT3, LYN, C18orf32, IL2RG, IKZF1, GPI, GLIPR1, PSMB3, TBC1D10C, ETS1, NFATC1, CDV3, XCL1, SRSF7, TAP1, LAGE3, MIDEAS, MYO1G, NDUFA1, IFIT3, ARF6, FKBP4, ARHGEF1, CXCL12, SASH3, SPOCK2, GLO1, CARD8, CCT6A, STK17B, TACC1, HMGB2, LAIR2, PLCL2, DOCK10, MIER1, NUP160, TUBA4A, LAG3, SYNE1, SRGN, CD37, ANKHD1, FAM107B, ARID5A, PSMB8, DYNLRB1, GBP5, NDUFS5, RAB33A, TMEM243, LCP2, SEPTIN1, STMP1, CETN2, NCOR1, NDUFB4, MX2, ERI3, IFI44L, HLA-DQB1, CENPK, TMEM147, LCP1, BRCA1, DSE, XCL2, LCK, TSC22D3, LAT, SH2D1A, CD48, HLA-DPA1, CD44, CD3G, TATDN1, TAPBP, SSR4, RBIS, H1-5, MRPS26, UFC1, CGAS, RBM26, H3-3A, NFKBIA, TANK, CCT5, IREB2, HSD17B11, NAP1L1, LMNB1, ITGA4, PTPN22, MARCKSL1, GNA15, FMNL1, PSME1, TNFSF12, RNGTT, PRXL2A, S1PR4, CLSTN2, RAB2A, NSUN2, FGFR1OP2

Column: can-24-3023_supplementary_table_6_suppst6.xlsx-S6K-Ensembl; can-24-3023_supplementary_table_6_suppst6.xlsx-S6K-HGNC; can-24-3023_supplementary_table_6_suppst6.xlsx-S6K-HGNC_Unique
Genes (110): RPL21, GMFG, CXCR4, C1orf53, ARL4C, ITGB2, SMAP2, CCL5, RPL18A, ANXA1, TGFB1, IL2RG, IL32, SMIM14, SLC39A6, SRGN, GASK1B, SUB1, TBC1D10C, ETS1, PTPRC, LCK, CD52, CORO1A, CST3, APOBEC3G, FYN, ALKBH7, RCSD1, LSP1, ATP5MG, GPX4, TCEA3, CD53, CD2, COX6C, CFD, NME4, CCDC74A, RPL4, IER3, PRSS23, RALGPS2, CYTIP, AMFR, RUNX3, EEF1B2, ELF3, ATOX1, H2AJ, COX7A2, IKZF1, AURKA, AKR1B1, FERMT3, SLC1A6, ENO1, RPS27A, APBB1IP, SH3KBP1, APOBEC3C, WIPF1, ACTB, GRK2, COTL1, SOCS1, GTSF1, NECTIN2, IFI16, CELF2, FKBP4, RPL5, LIMD2, PKIB, ZFP36L2, TNNT1, EMP3, HCLS1, CCND3, MXD1, LDHB, GYPC, RPL6, ARID5A, CTTN, VIM, CDC42SE2, FABP5, GLUL, MSN, RGS1, BIRC3, CCND1, RPSA, STARD10, ALOX5AP, SLA, CXCL13, RPS25, SMIM22, HLA-DPA1, TFF3, LCP1, RPS7, S100A4, CCDC85B, SAMSN1, RASAL3, TUBA4A, YBX1

Column: can-24-3023_supplementary_table_6_suppst6.xlsx-S6L-Ensembl
Genes (1904): SAMD9L, GPR162, CGNL1, ANKRD12, MRPS24, NDUFB3, ATF1, MYOF, GTF2IRD2, IRF1, FZD5, CD302, SORBS1, COL4A5, KANSL1, RASSF1, NCKAP5L, PDE4A, GCFC2, TMEM220, SHARPIN, FILIP1L, CPSF7, MNAT1, AZU1, LRCH3, SPARCL1, MEF2A, TNFRSF14, CCNB2, ITPR2, MELTF, JUND, MED6, ENSA, RRAGA, ISG20, CHKB, IPO7, ING1, PABPN1, G2E3, XRRA1, SENP2, FRS2, VPS13A, RPS3, TMEM53, BCLAF3, IQCN, CFAP68, CEP162, SRI, ZNF493, ZBED5, FOXO3, WDR48, MRPS23, TBC1D2B, TPRG1, TTC23, ROBO3, NSUN6, LPAR6, STX3, MYO9A, PAPOLA, SH3BGRL2, MFAP2, MMP15, ABR, PCBD2, MLLT11, MORC4, SMIM5, DNAJC24, ATM, AGO3, CCNG1, ZNF721, RAB11FIP2, ANKH, EFL1, ZNF717, OTUD4, B3GLCT, BTG2, RPS4X, TRIM11, MRPS26, AK9, METTL16, MRPS12, ENOPH1, SAA1, CTNNB1, COX5A, LAPTM4B, DICER1, KLC1, PSEN1, APOBEC3C, ROR2, DDX24, DUSP16, RIDA, SHF, ZBTB43, TPM1, TRAK1, DLC1, SEC11C, EPB41L5, INPP5J, C2orf92, FBXO3, PNPLA2, SYPL1, MBP, MBOAT1, API5, RBM25, ARF1, DENND5A, SESN1, PEAK1, PER2, KDM6B, CFAP69, GIGYF2, SLC52A2, SP100, USP28, C5orf15, ANO9, CMYA5, UBP1, PNRC1, IL32, FLII, PPP1R13B, PBRM1, PTGR2, ATP9B, SELENOK, SLC35D2, KATNBL1, VSTM2L, DDB2, ENC1, IL20RA, COQ9, SLC25A44, MED13, GJA1, FRY, CDC42EP4, MAB21L4, PLCH1, ARHGEF17, ABL2, CTSZ, ZNF706, JMJD4, RAB3D, MAP2K4, HLA-F, TPP1, CD59, CUX1, FHIT, TLK1, EIF1B, BCAM, RPS29, STC2, STX17, HLA-C, SETBP1, SEC62, AJM1, BTF3L4, KDM4B, MAGI1, FSTL3, SCAPER, TCEAL8, KMT2A, GLO1, TOX4, RCC2, SIPA1L1, NXN, DENND6A, SENP7, TTLL5, ZNF680, E2F1, RAPGEF6, MPP7, PTPN18, CCT6A, PDLIM1, LGALS7B, LTAP1, DAGLA, PFDN6, PMAIP1, RNF128, PARP14, C1orf122, RPL35A, DIXDC1, FASTKD4, GATAD1, RRAS, CENATAC, ACADSB, MAML2, IGFBP3, CHPT1, KIDINS220, C10orf143, DLST, NCBP3, ERCC6L2, SLC6A6, USP34, CYSLTR1, ZNF292, SSR4, TDO2, PAIP1, TMEM150C, CYP20A1, CRK, SGCB, STMN3, ATPAF2, DNMBP, SLC25A5, TAF1B, ARIH1, IL27RA, ARAP1, ZRANB2, ERBB4, MAFK, METTL15, H2BC9, FAM110A, CEBPZ, CREBZF, MTA1, TK2, CCDC124, DSEL, UBXN1, PHF23, MARCHF7, TNFSF12, PCGF2, TCAF1, MZB1, LMBRD1, MDP1, CNNM3, NRARP, TNK2, PREX1, GPR157, ANKRD28, SYTL2, SNTB2, IQUB, PNRC2, HOMER3, ZBTB20, ITGAV, LRRFIP1, LRCH1, UGGT2, NFATC2, ZBTB4, MADD, ENO1, CROT, FAM50A, NDUFS6, ANKS1B, RNASE4, FYRD1, TUT1, ERBIN, PDE6B, USF3, TOR1AIP1, ORMDL1, MRPL55, G6PD, SLC25A26, STX16, CMAS, DHTKD1, PRCP, PLCD4, MRPS34, MRPL13, ZMYM5, PIP4K2A, ZNF100, FES, MBTPS1, LSM10, TMEM26, CDS2, CCDC126, SLC25A36, ZC3H12A, APBB1, KLF10, NBEAL1, SQOR, TEN1, CBX7, PRPSAP2, PALS1, BOP1, HMGN4, IGF1R, LMAN2L, WSB1, SCP2, RNF149, PSMD11, SYNE1, VCL, EXOG, TDRP, EGR2, ZFAND5, MAPK8, SLC22A17, TRA2B, RAP1B, SRPRA, AJUBA, HELZ2, CFL2, RALGPS1, CPQ, MAT2A, SLC39A14, ADGRL3, TXLNG, TZMP1, NOC3L, CHD2, TRMO, ITFG2, KIAA0753, UACA, EIF4E2, PNPLA8, PTPN12, IGSF22, ZBTB16, WTIP, GSPT2, PPIA, FBXW5, GPS2, BCL2, CDC40, MRPL3, AP4S1, XBP1, ATF2, THADA, ABCA5, PCYOX1, TMEM88, TSPYL1, SAV1, ATP5F1B, STON2, WNK3, ZNF506, FOSB, DCN, RALY, RARRES1, DIAPH1, EIF1AX, KLF9, ABI2, ADHFE1, RANBP6, CFAP410, CAMTA2, SNRPD3, PATJ, ME3, RPS6KA3, SERPING1, SLC2A10, SF1, SPTAN1, TSPAN5, ARRDC4, RABEP2, CAMLG, BTF3, TXNIP, TFAP2A, ANKFY1, ZNF483, KLHL28, AFF3, PLEKHA3, SLC1A5, LRRC10B, IDUA, GSTO1, RBM24, ZZEF1, DYNC1H1, NSUN7, TENT5B, TCIRG1, KANSL3, SHANK2, THOC6, MFGE8, PHTF2, PGBD1, RABIF, PTPRE, SLURP1, RPP14, HELB, CLDN4, HNRNPA0, ARPP19, SLC44A1, SEL1L, C5orf22, ZNF587B, ACIN1, LSMEM1, SERPINA5, PSMD10, MBD5, CRISP3, CNNM4, IQANK1, CLSTN2, SBNO2, ESR1, CUL5, RBMS1, DIS3, CEP57L1, EVL, REV3L, INAFM1, UBE2G2, DMTN, SLC25A37, TMC6, SBDS, HGSNAT, DENND4A, TMBIM4, TVP23C, PSMB3, ELF1, GCNT2, FUBP1, DAAM1, ESRP1, SLC38A9, RBMXL1, KCNN4, NDRG2, SLC16A9, NAV3, SH2B2, RAB32, N4BP2L1, VAMP2, APLP2, ANKRD49, TMUB2, ARGLU1, VTI1B, RSBN1L, SENP6, MCFD2, CDR2L, LLGL2, PHF1, RTN2, RAD51D, TM4SF18, ADAM10, NUP160, GSAP, GTF2H1, HSPB8, NDUFA6, LAMTOR2, PARD6B, SVIP, DNAJB12, DELE1, IFITM3, PCNX1, CSNK1A1, CTR9, INPP5K, PRPF38B, KTN1, NQO1, MOSMO, SH3BGRL3, CYC1, BAZ2B, ZNF331, KDSR, NANOS1, FAM53C, RELL1, GIGYF1, HLA-B, SEPTIN8, HADHA, NUP98, TIMM13, TCEAL1, PARP6, IMPACT, YARS1, SRCIN1, PAFAH1B1, MAP3K1, LAD1, FAR1, TFCP2L1, ACYP1, HIPK1, TMEM126A, RBM7, OSTM1, GPI, PRPF39, TALDO1, ITPR1, UBE2M, CMTM7, SLC4A7, RPS14, RPL36AL, TMEM98, STAT5A, EPOR, LPIN1, MOK, PSMA7, TMEM87B, PDCL3, CCT7, TMEM260, SLITRK6, PI4K2A, CTDSP2, NCOA1, LRP10, STC1, CPNE3, RPL26, AEN, FAM107B, QKI, ATP6AP1, MAST4, ALKBH5, CCT5, NAA30, BRDT, NDUFAF6, SSPN, ZCCHC2, CHURC1, GPNMB, PHYKPL, QRICH2, NMT2, ZNF107, ADAM28, CIC, RIF1, SLC6A4, SPINK8, NRDE2, GADD45GIP1, CASZ1, TGOLN2, SPIN1, PIK3C2A, SAT1, CACNA2D2, PLEKHB2, QPRT, TNRC6B, SLC26A2, ATP2B4, MRTFA, NXF1, SNX10, NR2C2, SLC22A5, NCS1, GPATCH8, C2CD5, EPB41, MAP2K3, ARMC1, POLK, APH1B, HECTD2, ELP5, RPL34, LRP2, RCL1, SYTL4, NICN1, ABAT, USP32, HDGFL3, SYNE2, PSPH, ARID5A, SEPTIN10, NT5DC2, DRC3, RPL18, MOB1B, FAM178B, FBXW4, REV1, INTS8, SECISBP2, CRY2, ZFP82, ZNF134, PELP1, HDHD2, AK3, IVD, CSRNP1, EIF5, RPS25, UBE3A, MYB, ZNF529, CDC6, LIPA, MBIP, NR1D2, EMP3, MTFP1, MID1IP1, ATP5F1C, GALC, SELENOT, AKAP10, SLC7A1, GSTK1, XRN1, EBF4, PSMD7, PRNP, ATG2B, ABCC4, SORL1, CAT, CALML5, GNB5, LAMB2, EMSY, MNMIP1, FTO, APBB2, RANGRF, C1orf226, PLPPR3, FKBP4, ZNF334, SERGEF, APPL2, BAHCC1, CYB5D1, SEMA4A, BCL7B, IFNAR1, PARVA, A1BG, NUP153, DGCR2, ATP6V0B, SOCS7, ARMC9, C8orf76, PDS5B, CEBPD, CFAP46, ZNF430, SPTY2D1, GNG12, UBE2V2, ILF3, VPS51, SLC40A1, CYP4F22, RELA, CAP2, ICAM4, NAMPT, S100P, PPP3CA, RPL32, TPP2, IRS2, MINK1, CIRBP, ZNF219, N4BP2L2, MAF1, RPL26L1, LYRM9, C5AR2, CHRNB1, TOGARAM1, RAPH1, BGN, TECPR2, THEM6, RPAIN, USP8, PPP6R3, GALNT6, ENTPD5, IQCB1, TTC6, ARL1, NOL3, ATP1A1, WDR11, FBXL17, ITSN2, PTCH2, SAE1, COMMD5, NAA38, NR3C1, PDE12, ZNF620, CNTNAP2, SHROOM3, STAT3, TTC17, SETD2, ULK2, FDX1, NFKBIZ, KIAA1328, ANO6, ANKRD10, CHCHD2, TRIM22, ARL13B, TAPBP, TXNDC9, EP300, HMGB3, COASY, KRABD2, LAGE3, CCDC170, ZNF791, PUF60, SPNS2, RILPL2, ADGRG6, SRM, CLK4, MRPS15, GAMT, ANKHD1, NCOR1, CRYAB, ANG, CDCA7L, DECR1, OTUD1, STX8, SMAD3, TRIM66, WNT4, ZSWIM6, NHLRC3, CTDSPL2, AKT3, ARHGEF37, BCAP31, ARAP2, GSTO2, VMP1, MRPL12, IFRD1, CLSPN, WDR24, ABCB6, PRDX1, ZDBF2, PKNOX1, TBC1D9, PRPF8, MAP4K5, DCP1A, ZNF662, NR4A3, LMCD1, PCED1A, RBM26, RERG, KIF12, ANAPC4, PTHLH, UVRAG, ERGIC1, PLCD3, NFU1, PRDX4, CA12, ZC3HAV1, LIN7C, FKBP1B, CMTM6, FAM168A, TSEN54, PLSCR4, ANKRD36, STMP1, ZNF254, MINDY2, GABBR1, RPS23, NGDN, CCT3, TXNL4A, TXNRD1, ATP5MC3, PPP4R2, STEAP4, SERPINB8, TGFB2, PM20D2, ZNF708, TMTC2, DCAF17, CLPTM1L, SCML1, ARHGAP39, SPICE1, PEA15, AMFR, ATF6, PPP3CC, RPP25, DLGAP1, H2BC11, PDCD6, ADISSP, POP7, USP40, SLC50A1, CDC14A, LATS2, BICD1, FHIP1B, ZC3H14, H1-2, NLRX1, AIG1, LAMA5, GRAMD2B, HMBOX1, EIF3F, THAP12, CHD8, GK5, ZNF429, SNX19, IER3, WEE1, TXNDC15, MIS12, TCEAL4, MAFG, CPEB2, DRAM1, DPP8, ZNF623, PLEKHA6, FUZ, SPAG7, LRRFIP2, CEP85L, REL, NFKB1, MLPH, ZRANB1, ABCD4, PSORS1C1, SOCS2, SMG6, TRMT9B, EFHC1, NFAT5, UQCRH, EIF4A1, GRINA, KMT2E, DHRS7B, CCNT2, PLXNC1, SCAMP2, EMC2, ZNG1E, MAPT, RHOD, CRIM1, ARHGEF7, GNB1, CCDC14, RIC3, SYNPO, NOS1AP, TMEM147, KLF4, CFAP70, ACOX1, BKGD, PLAAT4, DNAJC27, SENP5, INO80, PFAS, RBM23, PPP2R5E, SCAF11, CDK5RAP2, TMSB15A, CNTRL, COBL, ATP10D, IFI16, KIAA1143, DET1, TMEM243, MRPL15, FANCM, IFT74, ZNF44, WDR89, FHL2, LPCAT1, PRR7, ST8SIA6, PIGH, MICA, NPHP3, TTC19, PCNX4, SLTM, METTL17, CLDND1, IFI35, ZNF83, CLMN, ARHGAP21, EIF4EBP3, UTRN, ESD, RBMX, FGFRL1, AKAP7, FUT8, ACBD4, ZWINT, CYBRD1, COX10, XPC, WBP1L, PDP1, WNT3, BIRC2, DNAAF9, TMED2, SFMBT2, PSMB2, BYSL, ABHD5, ANXA2, RAB8B, F3, MRPS7, NKTR, ARID4A, SIRT3, ERICH1, PSMA5, CTC1, EFEMP2, YAP1, DBNDD2, EIF3H, LIN52, HSD11B1L, ANKRD30A, PLEKHG3, LYPD6, MRPL51, STIM1, MAGED2, HIGD1A, HAT1, RGL3, FRA10AC1, PDK4, C2CD3, PIAS1, RASGRP1, CCDC158, TMEM256, SAFB, EHD2, WNK4, IKZF4, RNF167, TXN, PIGL, FNIP1, MOCS1, DOCK1, FABP4, VWA8, ARHGAP33, DTX3, GMPS, RYK, CIMAP1B, SIRT1, RPLP1, DOC2A, ATR, UBL4A, CCDC66, CHSY1, BEND7, CHDH, BATF, SOCS3, SLC16A6, FAM221A, VPS36, PPP1R15A, TARS1, CENPC, RSF1, BTBD8, DBN1, SPATA6L, LRRC8E, MRPL38, ADAM17, THSD4, EPN2, ZDHHC17, SGMS2, PRRG4, SHMT2, COA1, NDRG3, TRAPPC1, OSBPL1A, RAP1GAP2, MAPK13, SLC7A2, ZNF154, PSMD4, GOLM2, FAU, TBC1D15, NUMB, ZNF445, SRRT, OFD1, PARP3, FNDC3A, NPAT, BTG3, ACKR1, PCF11, SUMO2, PURA, TMEM35B, SFPQ, RPS13, FBP1, TAOK3, CELSR1, DDX39B, NEK10, SRPX2, KLHL15, GSTM2, TMEM9B, CYLD, MIB1, HOMER2, TNFRSF10B, CLASP2, PIR, WTAP, ZBTB38, ALOX5, UAP1, C11orf52, TMEM135, EXOSC8, ARHGEF6, RBP7, GRB14, NXNL2, NOSTRIN, NOLC1, EPC2, APOE, S100A11, ARHGEF35, EXOSC4, MYCBP2, GREB1, ADPGK, PHC3, SREK1, POLR2A, CEMIP2, LPIN3, WBP11, HDAC2, PCLAF, IDH2, RPL9, ZNF415, SQLE, ARHGAP40, P2RX4, COX7A1, DENND2B, ATP7A, ZNF410, LAMTOR5, MRPL58, PPM1K, HERC1, KIF5C, DUSP15, RNF138, MBNL2, SLC27A1, GINM1, CNTD1, CTXN1, SHFL, FOSL2, SAMD11, ACAD11, SERPINB1, NDUFA1, LACTB, LASP1, MAFF, SGSM2, RBM5, MEPCE, FLCN, DLG5, TES, TCTN3, SHISA4, OSBP, ZNF638, MARCKSL1, GRB10, RPL3, CCNDBP1, EHD4, HSPH1, MACF1, PTPRA, PKP2, FAM13B, PTPA, CEP120, SYNGR2, DGKH, FRMD6, PIGA, BLMH, STAT2, AZI2, NAB1, PLAT, CTSO, INPP4B, RPS9, SPPL2B, CCNL1, MRTFB, TLE3, RGP1, TM4SF1, MATN3, CLIP4, CREBL2, STMN1, USP25, PER1, DNAJC12, EOLA2, SACM1L, NECTIN2, KCNMA1, PRDM2, EIF2S1, PSD4, FOXN3, ZNF160, MPHOSPH8, TRIM46, MGMT, NDUFAB1, PCSK6, MET, DCUN1D3, TARDBP, CLASP1, FAM76B, TENT5A, GKAP1, MRE11, CWF19L2, NAXD, SHC2, BCL9L, ZBTB44, NOP53, SPCS1, EPC1, SEMA6A, C17orf75, SIDT1, DPY19L1, FMOD, ATP1A4, SAMD4A, DCAF1, MAPK1IP1L, PITPNC1, MVK, BAG5, PNN, RBM27, CLN5, TINF2, TRAF3, FOSL1, MCC, ALPK1, BACC1, PDE8B, EPHX2, PRSS16, HOPX, AREG, WWC1, NANS, SRP9, PIP5KL1, FZD3, USP12, EPM2AIP1, ATP5PD, ALDH6A1, ST3GAL4, H3-3A, ATP1B1, PSMA2, COPS2, BPIFB1, SAPCD2, EIF4E3, RAB2B, RPUSD4, RPL14, MREG, NFIL3, ABHD2, MIER1, TRPV6, MYBBP1A, GGT7, THNSL2, SYNJ2BP, MTFR1, GFUS, CACNA2D1, EPHB4, PPP1R36, CCDC68, PLSCR1, NOTCH3, FBXO34, PKP4, NEDD4L, NUP35, CTNNBIP1, ACP5, ZNF654, YLPM1, DDX18, RAMP2, TNFRSF12A, ANKRD36C, EXT2, RBPJ, MPV17, MALT1, SDC4, FAM3B, CGRRF1, BACH1, DACH1, EPB41L3, B2M, GNG10, ZFX, DMTF1, ITM2C, SIAE, GFM2, FARP1, LOC730098, DYNLRB1, MLH3, SLC3A2, TTC21B, SSH3, RBM33, BRAF, RSRP1, MAGI3, ZNF839, HIPK3, PIGZ, SDC2, ZKSCAN8, ZCCHC3, STX11, VSIG2, RPH3AL, CYB5D2, CCL4, STEAP2, C18orf32, OPA3, TAF1D, YBX1, IRAK1, UBE2B, CCNH, WDR35, SEC14L2, ZNF655, RNASEH2C, CHM, PPARA, IL17RB, TJP1, SMU1, SLC67A1, DCP2, RETREG1, BBS5, ZNF92, ANKRD42, MRPL37, OTUB1, FLNB, MANEA, KRT14, PGD, TPRG1L, SEPTIN4, IKBKB, MTHFS, DYRK1A, BSPRY, RFX1, RXYLT1, HDAC7, ZC3H13, CLIP1, MYH10, NPC1, MTERF3, NDUFB9, SRD5A3, HSD17B12, CNOT2, HERC5, MT1M, STRN3, TBC1D5, MED26, RAB21, IL6ST, RAB25, PYCR1, C11orf58, SLC41A2, CCDC32, FAAH2, UQCRB, PPP2CA, RNF187, RAB30, RNLS, RPS27A, WDR82, JDP2, STARD13, ABHD14A, DERL2, RRP36, TBK1, FKBP5, INO80D, BTD, PPIL4, C1RL, CAPS, VGF, ZNF91, TRIB3, ETF1, PHF2, AKR1A1, CDC42BPB, FBXL3, PLA2G6, NME1, GHDC, PSMD8, CDK2, UMAD1, ARHGEF10, PLEKHA4, MYH9, SERHL2, KIAA0319L, JADE2, TM2D3, PLOD2, PITPNM1, PLA2R1, RNF223, CSNK1D, CLK1, CCNK, NXPE3, RPL29, WDR20, LYPD6B, GDI2, VPS53, RIGI, ETNK1, NUMA1, FBXO2, BRD10, NRIP3, TMEM183A, GFRA1, TLCD1, LYPLA2, FSTL1, ARSG, ARID2, PPM1A, HAUS4, ZNF43, NEK9, PHF3, ZSWIM7, APOL3, KRT18, PSMB4, COX7B, SLC19A2, AKNA, RAI2, CELF1, RESF1, GUCY1A1, DMAC2L, HEMK2, C1R, BOLA2B, CPEB4, SUSD6, CXCL16, NNMT, IFT57, LRATD2, ALDH1A3, DHX33, CYRIA, SKP2, WDR19, CDKN2A, TRAF6, ZNF395, NMNAT3, TNFRSF11B, PLAAT1, TLCD2, RAB2A, FNBP4, ITGA10, ADK, DNAJB9, DORIP1, WASHC3, TAF1, RALGAPA1, CNIH1, CARD19, ZFP36L2, AFF4, BMPR2, ZNF101, ZNF559, BRIX1, SAFB2, TPBG, BTBD7, SMCHD1, CPLX1, VPS13C, MIDN, MPRIP, TOM1L2, CAPG, ARHGEF1, ADA2, ARK2N, CLDN12, USP11, PCM1, GNAO1, LMO4, RTL8A, RUNX1, GOLGA8B, RPL41, SGK3, JAK1, CHRDL2, AQP3, F12, HSD17B8, MIDEAS, CDC20, RABEP1, LRP1, FAM171B, GLCE, PRDX6, TSPYL2, POLR2K, SON, TNFAIP8, YTHDC2, WWC3, RABL6, KMT2C, LPP, RLN2, DNM1L, CLTB, BRD4, RCOR1, COXFA4L3, HLA-A, ZMAT1, H3C10, DST, PAWR, PPFIA1, EMC7, CRY1, NEBL, INTS6, RAB11FIP5, SMC5, RIPK3, ERAL1, SRSF11, C22orf39, EIF4H, RPL10A, TMEM60, HID1, FERMT2, EPHB6, AMOTL2, ICE2, TGFB1I1, RASEF, ITGA5, PTPN21, NDEL1, EOLA1, AIF1L, FBLN1, ZSCAN18, APOM, POM121C, RGCC, CD83, SUCLG2, SAMD8, KIAA0586, WDR43, GARRE1, MRPL36, SP6, ERO1B, RLF, SERPINA11, HMG20A, SLFN12, NGRN, TRIM44, RBIS, MAN2C1, SFXN5, DHX8, KLF13, AFDN, HNRNPH3, DDX17, CENPM, CAPN8, RPL12, FAM111A, DTX3L, RAB5IF, STAT5B, UBE2I, VIM, KLHDC1, AASS, CDKN1A, IRF3, IL6R, WDR27, MT2A, SIRT7, CAMK1, RABGEF1, AHNAK, UBAP1, DNAJB6, USP16, MB21D2, SCD, PGGHG, EIF4A2, DDX3X, MDM4, RPS19BP1, GAS6, DDX10, PML, SRSF5, CTNND1, ULK4, ZNF516, NSMCE3, PCGF5, SMURF2, DDX5, IL10RB, MARK3, AGPAT5, SRRM2, RAB27A, ELOVL5, GPR27, NT5DC1, TRIM69, LCMT1, GPT2, H2AC8, TCEAL3, MYADM, CACNG4, WAPL, PTPRK, KNOP1, STOM, SIK3, SLC25A35, TMEM107, PLEKHF2, CNOT4, TYW3, UBE2A, NINJ1, HNRNPH1, GARIN4, APOL1, IFITM2, TMX1, MYSM1, ZNF621, SCAF4, HNRNPUL1, ROCK2, VTCN1, GPATCH2L, TMCC1, TAB3, ASB13, CTDNEP1, USP22, SPTBN1, GJC3, USF2, TSC22D2, NCKAP5, ZNF660, MYO1C, NFE2L2, BMAL1, STMND1, LAMA3, ZDHHC2, ZNF793, KIAA1217, SNX24, CFAP91, MAOA, RELT, NABP1, OSMR, ZNF138, GOPC, ZFYVE1, PPP1R10, MXRA7, DPYD, HAPSTR1, TDRD3, PALM, ENY2, SF3B1, KMT5B, NPW, SC5D, TMEM267, DCTPP1, CGGBP1, CDC50B, ASH1L, TAF10, ZMAT3, FYB2, CISD3, GDAP1, MRPS17, ARHGEF12, PACC1, ZNF141, PABPC1L, YWHAZ, PHF21A, OGT, PPIG, CCDC85C, COPS5, ISOC2, CCDC167, TRIM56, LRRC23, VEZT, CRAT, CFD, MCTS1, SERPINB9, CHKA, PNISR, KDM2A, GLYATL2, USP47, TSPAN4, GLUD1, ARHGAP12, GTF2IRD2B, NEK3, KLF6, CRACR2A, DCBLD2, PODXL2, DNAL1, SCOC, CYRIB, PLEKHO2, OSER1, LEPROT, PHOSPHO2, ACADVL, UNG, CCPG1, SLC7A8, ALG9, ACTN1, AP1S1, TEAD1, SEPHS2, ACADS, ARRB1, ICA1L, DCAF13, UBR3, ZMYND15, SLC39A9, BIRC3, BLOC1S6, HLA-E, SDHD, LRIG1, MPDU1, AKAP11, HIPK2, FXR2, CENPU, EMP1, POLR3GL, MRPL41, COPE, FAM133B, XPOT, SLC26A3, GASK1A, TCF7, PLEKHA7, NIBAN1, KAT6B, PFDN2, SERINC1, CCDC12, DEGS1, PDLIM4, DUSP8, ZNF267, SF3B2, HK1, EIF2S2, IFT88, SP3, BTRC, SRARP, ETV4, CD44, MB, CPT1B, PRKCH
